Source: Rummagene, which extracts columns of genes from supplementary tables. Genes are given as human symbols even where the study used another organism, and not in the table's order.

Genes (5): CYP17A1 CYP19A1 HSD17B1 HSD17B2 HSD3B1
Column: pone.0047603.s002.docx-0-Gene
Caption: promoter region (flanking region or UTR), and four SNPs located in the coding region (**Appendix S1**)  Detailed information on the candidate genes and SNPs in the steroid hormone biosynthesis pathway and PGR . (DOCX)  Click here for additional data file

Paper: PMC3479131
